Paper: PMC9572342
Gene lists read by software from the paper's tables and supplementary files (Rummagene). Names were converted to human gene symbols, whatever the organism studied; row order is not kept.

Column: molecules-27-06588.nxml--Symbol
Caption: array, and the results are presented in the form of fold-change of expression levels (**Table 3**)  Fold-change in the expression levels of related genes to the p53 signaling cascade in HT-29 cells treated with 250 µM naringenin, 4.4 µM BPA, 37% FEN, co-treatment naringenin + BPA or co-treatment FEN + BPA in relation to negative control cells (up-regulation +, down-regulation −)APAF1ATMATRADGRB1BAXBBC3BCL2BCL2A1BIDBIRC5BRCA1BRCA2BTG2CASP2CASP9CCNB1CCNE1CCNG1CCNHCDC25ACDC25CCDK1CDK4CDKN1ACDKN2ACHEK1CHEK2CRADDDNMT1E2F1E2F3EGFREGR1EI24ESR1FADDFASFASLGFOXO3GADD45AGMLHDAC1HK2IGF1RIL6JUNKAT2BKRASMCL1MDM2MDM4MLH1MSH2MYCMYOD1NF1NFKB1PCNAPIDD1PPM1DPRC1PRKCAPTENPTTG1RB1RELARPRMSESN2SIAH1SIRT1STAT1TADA3TNFTNFRSF10BTNFRSF10Dp53TP53AIP1TP53BP2TP63TP73TRAF2TSC1WT1XRCC5
Genes (83): ADGRB1, APAF1, ATM, ATR, BAX, BBC3, BCL2, BCL2A1, BID, BIRC5, BRCA1, BRCA2, BTG2, CASP2, CASP9, CCNB1, CCNE1, CCNG1, CCNH, CDC25A, CDC25C, CDK1, CDK4, CDKN1A, CDKN2A, CHEK1, CHEK2, CRADD, DNMT1, E2F1, E2F3, EGFR, EGR1, EI24, ESR1, FADD, FAS, FASLG, FOXO3, GADD45A, GML, HDAC1, HK2, IGF1R, IL6, JUN, KAT2B, KRAS, MCL1, MDM2, MDM4, MLH1, MSH2, MYC, MYOD1, NF1, NFKB1, PCNA, PIDD1, PPM1D, PRC1, PRKCA, PTEN, PTTG1, RB1, RELA, RPRM, SESN2, SIAH1, SIRT1, STAT1, TADA3, TNF, TNFRSF10B, TNFRSF10D, TP53AIP1, TP53BP2, TP63, TP73, TRAF2, TSC1, WT1, XRCC5
